Paper: PMC7378255 (part 2 of 2)
Gene lists read by software from the paper's tables and supplementary files (Rummagene). Names were converted to human gene symbols, whatever the organism studied; row order is not kept.

Column: 41598_2020_69096_MOESM5_ESM.xlsx-Approach1-Human-Upregulated_human-enriched_with_p_0_05_AND_microvessel_enriched_with_p_0_05_Approach_1
Caption: microvessel datasets, which revealed 1,122 human-enriched and 1,278 mouse-enriched genes (Fig. 4A; Supplementary Table **S5**)  Supplementary Table S5
Genes (211): ST6GALNAC1, FHL5, C2CD2, PRX, LPL, ATOH8, SLCO2A1, ELOVL7, ITPR3, HEBP2, NFIL3, FBLN2, ZFP36, FOXL1, STOM, CLEC14A, SLC6A12, NRP2, ZFP36L1, FRMD3, LAYN, MCL1, RHOB, DNAJC1, FRZB, SNED1, CHSY1, H2AC20, PARP9, ITGA5, STARD8, CAVIN1, IL18R1, LRRC32, NOTCH3, HBP1, DOCK9, INSR, CARD6, NR2F2, TBC1D4, GIMAP7, HYAL2, LHFPL6, BTNL9, MTUS1, TOR1AIP1, TSC22D1, CLEC4E, GEM, ST6GAL1, MECOM, AHNAK, DIPK2B, PARP14, GPX3, HLA-E, COXFA4L2, NLRP1, AHR, FAM111A, BCL6B, PTTG1IP, LOXL2, GPR85, CD34, ABCG2, SLC38A5, ECSCR, TLN1, ETS2, FLNB, SOX7, NECTIN2, LAPTM4A, CRIM1, LEF1, LEPR, SELENON, INTS15, SLC4A11, SMOC2, SP110, WBP1L, AIF1L, SLCO1A2, IL1R1, PODXL, STAT6, FOSL2, SLC7A1, COBLL1, XAF1, MGST2, ACVR1, NHEJ1, PODN, IFI44L, A2M, CFH, LIMS2, IGF2BP2, STAT5B, NES, PLSCR4, LMO2, MYH9, ST3GAL1, EPS8, IL33R, DISP1, PDCD4, MANSC1, SLC30A1, SLC16A1, ANGPT2, SMAD9, CYSLTR2, ALPL, PTGDR2, CFLAR, APOLD1, DUSP1, EMP2, CFB, CCDC3, MMP25, VWF, DEPP1, HAPLN3, SLCO2B1, THSD4, IL13RA1, PRDM1, CAVIN2, FOXC1, EHD2, BTG2, OR3A1, CGNL1, CEMIP2, GGT5, SLC12A7, LAMA3, SLCO4A1, TBX3, IQCK, RBMS3, CCN2, PRKCH, C1QTNF1, GIMAP4, SERPING1, RPGR, CD59, TMCC3, GMFG, ZIC1, CDYL2, SCARB1, AGFG1, RUNDC3B, KLHL5, PAPSS2, FN1, CNOT8, ZNF217, FOSB, TACC1, SHC2, FMO3, RNASE1, ITGA6, GALNT15, ROBO4, NEDD9, LTBP2, CD109, RELL1, RBMS2, TXNIP, DLC1, PRELP, COLEC12, CPD, KIAA0040, SYNE2, ESYT2, FGR, GIMAP8, METTL18, HERPUD1, SYPL1, SRARP, MYCT1, IL4R, PTPN14, KLF6, FSTL1, VWA2, DSP, TRIM56, ARFGEF2, SLC3A2, FOXF1, PGR, TGIF2, EMD, PTGR1, FAM89A, ST6GALNAC3

Column: 41598_2020_69096_MOESM5_ESM.xlsx-Approach1-Mouse-Downregulated_mouse-enriched_with_p_0_05_AND_microvessel_enriched_with_p_0_05_Approach_1
Caption: microvessel datasets, which revealed 1,122 human-enriched and 1,278 mouse-enriched genes (Fig. 4A; Supplementary Table **S5**)  Supplementary Table S5
Genes (141): ATP5MC3, RNASE4, HLA-A, EEF1A1, SOD1, IL10RB, KCNA5, PAQR5, CCDC141, NBL1, KITLG, APOE, PLTP, FMO5, ARHGEF5, ACADL, NXPE4, RBFA, EOGT, CRACR2B, PCOLCE, GBP5, CERT1, MUSTN1, HMGCS2, TMEM252, IRF7, AIM2, IRGM, PDCL3, CTNND1, SLC22A8, SOD3, MYO1H, QKI, LTBP4, BSG, SEMA7A, SMPDL3A, AS3MT, BMP5, VTN, RPL28, TBX1, SLC6A20, DDC, TEC, B4GALT4, DES, RPS23, TSPO, HBA1, EPHX3, TMEM161A, MGP, GBP6, CPE, SPECC1L, RFLNB, ATP2A3, INMT, VSIG2, RPL27A, EXTL3, WFDC1, LAMA1, OASL, CALU, IGF2, C4B, GPN2, NOS2, ASPN, SEMA3C, KANK3, BTBD7, ACKR3, HMGN1, EMCN, ECD, ARHGAP27, SLC6A11, NDUFA7, MICB, RAP1B, OR51E1, C16orf89, UNC45B, WBP1, XDH, LGALS9B, EGFL7, FCGRT, AK3, RPL17, SLC16A9, IL2RG, VWA1, SGMS1, UCP2, MYH11, MFGE8, COL4A1, RCN3, ADAMTS16, NME2, GSTM5, LEPROT, SLC6A6, GIMAP1, ATP13A5, HBA2, RAB8A, SLCO1C1, APCDD1, SLC2A1, ELOVL5, SLC16A12, PRXL2A, CASP6, SYF2, GBP7, RPS3, GLUL, CA4, CEACAM1, GCNT2, LARS2, TAX1BP3, ALAS2, MAGIX, CXCL12, H3-3A, RPL39, RAD54B, KLHL6, CST3, SELENOP, PRSS23, PGLYRP1, ST6GALNAC2

Column: 41598_2020_69096_MOESM5_ESM.xlsx-Approach2-Human-Upregulated_human-enriched_with_p_0_05_AND_non-microvessel_or_whole_brain_enriched_p_0_05_Approach_2
Caption: microvessel datasets, which revealed 1,122 human-enriched and 1,278 mouse-enriched genes (Fig. 4A; Supplementary Table **S5**)  Supplementary Table S5
Genes (898): TMT1A, USP51, CES2, MORF4L1, CNOT4, ADRB2, WSB1, EIF4A2, ALDH18A1, ERC1, ZNF845, KDSR, FOCAD, SPEN, TMEM214, SEMA3B, S1PR2, CCDC14, PDGFB, RLIG1, IQGAP1, GJA1, LTBP3, CDC42EP2, MATCAP1, DCTD, RBPJ, HNRNPD, UGP2, CDC50B, RPL32, PIK3C2B, NMRK1, ZNF444, TDRD3, PELP1, GASK1B, ZNF846, PHKB, RPS7, KIF3B, CEBPD, ARHGEF37, NR5A2, ALDH2, PDLIM5, ZNF687, ENTPD4, RGS1, RPL36, NLRC3, TNFRSF10A, DMTF1, CDK13, EIF2AK4, FOXJ3, CRTC3, RERGL, IGFBP2, MSR1, HLA-F, SOX9, SUSD1, CPSF7, CRKL, FKBP10, MAN2B2, HSD17B6, ATP8B4, CD74, FYN, ICAM2, WDFY1, EIF4G2, NCOA4, FOXRED2, CYP2R1, TFCP2, GBP3, DNAH11, RBM41, ABO, NTRK2, SH3BP2, RAB3D, MIS18BP1, ATM, GPBP1L1, C1orf162, LPP, FLACC1, ABLIM3, ITGAV, MIMS2, RBP1, OFD1, FASTKD5, HAUS4, RPL7A, ATP1A2, ZNF507, MCM9, SUPT7L, FBN1, BRICD5, PXN, PKN1, CMTR1, DNAAF1, SORBS1, FAM162B, GPATCH8, SOS1, PAK2, MYBPC1, EIF2S1, TMTC3, TLR4, CDCA7L, ANXA1, TLR1, TTLL6, PPP1R15A, TIMM10B, KDELR2, RPL19, AADAT, STAT2, PTPN18, ARHGAP9, SPIDR, RPL11, ITGA2, RBM12B, XPO7, NIN, GPR107, FKBP11, ARV1, SPTLC1, AKAP13, NCOA7, AFF1, HIF3A, ARAP1, TMEM123, CAPZA1, IRF2BP2, SPG11, TCEA3, AASS, TNIP1, HDDC2, MORC4, SOHLH1, HADHB, NLRX1, ADAMTS9, GLIPR1L2, RNF170, RASSF4, DTNA, CSRNP1, COL5A3, CDKN1B, KYAT3, MGAT1, STAT3, TNC, LIMCH1, NAB2, ME2, CBX7, CHDH, SPRED2, NUMA1, CARNS1, WBP2, OR51B2, HIF1A, CASC3, LARP7, TGFB3, WASF2, MTNAP1, FNDC3B, JUNB, MLXIPL, EPSTI1, MOB3B, AFG2B, SFPQ, AATF, SHCBP1, KCNE3, VIM, NFATC3, ZBTB38, DYNLT2B, TNFRSF1B, GLDN, SEC61G, TTN, SYNM, DPY19L2, TAPT1, SKIC3, GSN, MFAP3, SELENBP1, H2AC6, ASAH1, TMEM235, LEMD3, KCTD7, PRRC2C, OAZ1, GABARAP, PIK3C2A, MYORG, CBX1, IRAG1, SORT1, ADAMTS8, TCF4, TRIB2, BCAT2, ANO2, PRRX1, CPM, SCRN1, SART3, HADHA, RPS25, CDKN1A, TRMO, SEC14L1, MIDN, NCBP3, GUCD1, RNASET2, DDR2, ARHGAP30, SYNC, CDC37, TNRC6B, BCL2L1, UBE2D4, CEP192, ARRDC2, TCFL5, EZH1, RFTN2, FOSL1, BAZ2B, ENDOD1, USP54, RAB7A, COMMD2, AFMID, MTIF3, ARHGEF12, FRYL, TMTC4, C3orf18, SERPINE1, ZBTB20, CLIP2, MATN3, STK24, L3HYPDH, KMT2A, SPESP1, KAT8, MTHFSD, BAZ2A, SZRD1, CCDC7, ECT2, EGR1, SHROOM3, UQCRH, RAB13, LTB4R, POMT1, DEDD, PEBP1, MAPKAPK2, MZF1, NEK3, HMOX1, AQP4, GPRC5B, ZNF253, DDX6, C1R, ZBTB21, JUND, MAOB, CHD2, SPIN1, IL17RB, AQP1, SSPN, TAF7, FXYD6, UBL5, EZR, SPRING1, ANKDD1A, OAS3, CSGALNACT2, CHD9, ZEB1, ZKSCAN8, HYOU1, HLCS, INPP5D, SLC18B1, GABARAPL2, ATN1, PPP4R1, RHBDD2, FBXW4, PLXND1, POPDC1, CNDP1, ZNF473, HIPK2, ZNF503, MOB3A, UPB1, NBAS, TMEM245, ADAM28, PBXIP1, CES4A, VCAN, LYPD5, FHL3, CAPRIN2, TMEM94, APH1A, DOCK7, MAP3K14, ARRDC3, LLPH, BTG1, DUT, AP5M1, CRB1, CDK18, PCIF1, PHLDB1, DMPK, TRIO, KCNH8, PBLD, VEZT, CASP4, NASP, ATPSCKMT, GPAT2, MOB3C, SYCP2, TARDBP, RPL27, GPS2, FTL, PGAP3, RPLP2, MRPL15, COL6A1, POFUT1, DCUN1D4, TIMP2, PPEF1, PLEKHA4, PMP2, SAT1, LRRC46, C6orf163, NUDT21, KCNMB3, ACTG1, THBS2, UBE2H, CSDE1, RPS6KA2, FAM199X, CD84, SLC41A3, CDK5RAP2, YTHDC2, PKD1L1, MYL3, EIF4EBP2, NPR2, APP, RCL1, ZNF266, OPTN, MICALL2, LPIN3, CAMK2D, PGAP1, RPL3, KANSL3, NIPSNAP1, JUN, MED17, SGK1, H3-3B, PWP1, TNFSF4, RESF1, PDLIM1, CXCR4, MLH3, TSC22D3, SCRN2, SPATA20, MBNL3, PRKDC, ZNF616, EIF2B1, HNRNPA2B1, CD163, DPEP2, TTC23, NOP9, CTNNA3, ANKMY1, FAM50A, SCD, ADAM20, TRIP10, RHOJ, NFIX, RNF214, DDX17, SECISBP2, TRIP6, ZKSCAN1, ZNHIT6, UNG, NKTR, ZMAT3, SUPT5H, PDE1C, CERS6, STAT4, ANKRD65, DYNC2I1, ALDH3A2, ADAM33, GADD45A, ANTXR1, PLCD3, ATP11A, CAPS2, SCAMP3, HECTD3, SLC43A3, FMNL3, CYBRD1, CD2BP2, CRTAP, HDAC7, ATP10B, RHOA, PXDC1, DUS1L, STON2, ERCC1, PROSER1, PPP1R3G, KLHL36, TNRC6A, STARD4, VSIG4, TIPE1, PXYLP1, RPS6, DEXI, SWAP70, CFAP70, PFKFB3, CARD11, XRRA1, TINF2, RO60, CCN1, SPATA13, PAQR6, C3, MRPL19, FBXO32, DYNLL1, GALNT11, FLNC, RABGAP1, HPSE2, CFAP263, SLC7A11, CKMT2, ADNP, C1RL, DDX60, MYOM2, RPL18, L3MBTL4, TPP1, TRAM1, SEPTIN11, FMNL2, SAP18, GOLM1, SH2D4A, ZNF703, LMOD3, UXS1, ATP1B3, CDV3, ELOVL1, KHDRBS1, EIF2S3, LRP2, MTR, ARHGAP21, SNU13, CLHC1, ASXL2, BRPF3, EMP1, PIKFYVE, KNTC1, TAF3, DRAM1, UBAC1, OXA1L, SESTD1, FEZ2, SUPT4H1, SPTLC3, PLA2G4C, PTGS2, PYROXD2, CTDSP2, BCL2L2, CDC42EP4, OLIG2, SMG1, ZFYVE16, ACAD10, CKAP2, FOS, MRO, HSD17B14, ZNF24, CD63, OLR1, LPAR5, URB1, HHIPL1, MRFAP1, YEATS2, UBXN7, ARL15, IBA57, U2AF2, DUSP6, TMEM230, HSPB6, PPP6C, TIMM23, MXI1, RBMX, CALML4, PLBD2, HOPX, PPP1R3B, HNRNPK, TMED2, IER2, RNF213, HNRNPF, DNAJB6, AHDC1, BMP2K, MED29, HNRNPC, CUL4B, GGA2, ALMS1, SELE, KCTD12, NPHP4, BAG3, IGF2R, CFI, RPL38, SYNCRIP, RALGAPA2, CD55, DPM1, MAPK13, HIF1AN, SNAPC3, CAPN9, NEIL2, PLPP2, NCAPD2, OR7C1, CHST6, LMBR1, SASH1, RXRA, CSTB, SPAG16, CDK2AP1, AKR1C1, BMP8A, PIK3IP1, CXCL16, CCND2, MAGED2, FGF1, LONRF1, RAP2A, SCARB2, ACADVL, ZBED5, PDGFC, RALB, COL9A2, DPYSL2, CHD1, HEATR1, STAU1, ASAP1, UNC119B, TCHP, CARNMT1, CIRBP, SLC47A1, HMGB2, DPYD, SHTN1, SPATS2, LANCL1, POU2F1, GAPDH, BCL6, ULK3, DDHD2, ZNF608, RPRD1A, UBALD2, MYOF, NLRC5, NFE2L2, ARHGEF6, ZFAND3, COL27A1, ZBTB1, GPNMB, RPS15A, DAAM2, CERCAM, LCP2, DECR1, KYNU, RPS27A, CREB5, TSTD2, PLSCR1, MPLKIP, ZNF316, IKZF2, STX11, ZNF471, MDM2, TUFM, GFAP, CIMIP2B, LRCH4, ALAD, HLF, SFMBT2, PTPN12, CASQ1, PDK4, ANKS1A, SPATS2L, CD46, CDK12, XRCC5, CCDC93, CEP350, IKZF4, WAC, RGN, NSRP1, CDKN2A, EFCAB14, IFT54, STK40, NECTIN3, RAB30, PLEC, SAT2, EFHD1, PLCB2, CCNL1, ZNF428, RPS20, DCHS1, LYRM9, MPDZ, PPP1CC, COL7A1, SAMD8, SOCS3, FGD4, CIITA, SLCO5A1, TIMMDC1, NGRN, RAB1B, MED23, ZFAND5, HNRNPR, HYCC1, ANO6, KIAA0586, REST, MED13L, GLO1, FNIP2, MELTF, CPNE2, ZNF655, PPP4R3B, COMMD7, TMED10, BTAF1, ANKRD10, FADD, TSFM, LDOC1, NUCLEOLIN, PPP1R3E, SPI1, ITGAE, PCBD1, KPRP, DNM2, SLC44A2, FUT1, WDR27, CFAP221, CREM, CIRSR, PUDP, IFIT1, CHST3, DENND4C, APOL2, TIPARP, CD4, DUSP5, CCNB1IP1, SSH1, ATP1B2, FIGNL1, GTF3C6, KIAA1143, AEBP1, P4HB, RIF1, THBS1, TRIM23, PPARD, MLH1, QRICH2, FBXL13, PHF10, TG, BHMT2, TIMM21, DDI2, TEP1, FSTL3, ZMAT1, MOV10, TRIB1, STIL, RPL5, ZNF213, MPHOSPH10, CCNI, ACBD7, ZNF184, SLC44A3, NUDT16, PMF1, TPMT, VAMP5, SUGP2, DNAJA1, XRCC6, RBM6, PSME2, GNA14, TMEM74B, PCDH12, STK36, AP1S3, SRSF4, UBE4A, TMBIM6, UBC, MCM3, SRP54, STARD9, SPINDOC, UBA52, F8, ERMAP, TANC1, WIF1, TBL1XR1, SPINT2, MAPK1IP1L, PTPN11, LGALS3, BCL2L11, PPARA, DDX11, PDZD2, PEX11B, NUCKS1, EDA2R, RERE, BBS1, ANKRD9, TRPM8, BACE2, ZNF672, PAPLN, PRPF3, VSIG10, TSR2, NSD3, IL6ST, SUN1, CERS1, TMED8, CENPT, ZFP36L2, PSMG3, HVCN1, NAT10, NPDC1, ADAR, CCDC80, APOL6, CCDC90B, RRP8, MYO5C, NCOA1, DDX42, DNASE1, ZNF354B, ZNF410, ACOT8, TRMT5, RPL36AL, PADI2, TRIM38, PRCP, PEX26, CDH24, ZNF791, PCDHGB7, TERF2IP, ATP7B, TOMM20, CD82, ITGA7, SLC24A1, NHLRC2, FDX1, ILF3, PRDM14, TPRG1, POLR2A

Column: 41598_2020_69096_MOESM5_ESM.xlsx-Approach2-Mouse-Downregulated_mouse-enriched_with_p_0_05_AND_non-microvessel_or_whole_brain_enriched_p_0_05_Approach_2
Caption: microvessel datasets, which revealed 1,122 human-enriched and 1,278 mouse-enriched genes (Fig. 4A; Supplementary Table **S5**)  Supplementary Table S5
Genes (962): ADPRM, TMEM242, IQSEC3, RAB5IF, GNG13, MINAR2, LRRC49, COA3, TMEM97, PPT2, TOM1L1, MYO5B, RSPO1, PLD5, CDC42BPG, ADPRH, FLAD1, NTSR1, ZNF831, SMDT1, MAP10, WDR18, ERP44, SH3RF2, PCDHAC2, COX7A2L, DTD1, RASL10B, TMEM234, EPOP, DLK2, NEXMIF, RWDD2A, PPIA, ZNF623, VASN, TTLL3, SLC1A6, MKX, LMO7, ULK4, HEXD, HS3ST1, COL11A2, ALG11, DLST, BCKDHA, PDHA1, C1GALT1C1, PSMA5, TEKT5, ARMC10, UQCC3, ADI1, MAL, ACADSB, MTFP1, CDH18, TMEM106B, DNAJC30, TMEM184C, PGAM1, MRPL42, REEP1, CCNE1, ING4, NOMO1, PRR16, SLC45A4, RNASEH2C, C18orf32, PKIA, SCNN1A, SLC7A4, DCTN5, PYCR3, TMEM278, STIP1, PIGY, C16orf90, POMGNT2, TECPR1, WDR13, ATP5F1B, TPGS1, RETREG2, RESP18, CORO7, PPP5C, OLFM3, HNRNPH2, DAND5, INSYN2A, MAPRE3, FBLN7, LDAH, CPEB1, EPHA5, HAPLN1, DENND11, KRAS, TEX264, MPND, SPATA7, HES5, TMEM100, MEX3B, HTR7, HAP1, TXN2, CHRNA7, MND1, AKAP19, CD47, BRINP1, HYAL1, HSD17B8, SYT6, RNF187, ASB8, KCNK2, ZNF205, UFSP2, PPP1R16A, FIBP, EZH2, TPRKB, P4HA3, PINK1, FAM163A, ACAP3, PHAF1, TBC1D7, USP20, AP3S2, MRPS2, INO80B, TNFRSF19, EIF3C, PAQR7, ME1, NRIP2, GINS4, MON1A, EPB41, DZIP1L, SMPD3, E2F1, ARSG, THEM6, TRNAU1AP, TEX2, C8orf76, BCL11A, ATP6V1E1, NDUFA5, GJC3, CFAP418, GPR62, EXOC3, PXMP4, AGPAT1, ABR, SLC32A1, AARSD1, SLC7A3, ATXN7L2, ARHGEF18, ATP6AP1, IFIT1B, ARL3, SVOP, LSM12, PAQR9, UQCRB, ABCD2, ZDHHC24, PDE1A, ZBTB22, LMO1, PRXL2B, PRDX4, KIAA1755, POLR1G, KBTBD11, PLPP7, UCHL3, ECE2, CEND1, ATP6V0A2, C5orf34, ENOX1, BPGM, ANKRD63, BPNT1, DSG2, KRT12, KRT222, LAMTOR2, DLG4, SCAMP1, DSEL, ARAP2, AIRIM, DCPS, QRSL1, ASRGL1, AIG1, TTC27, ZNF367, GALNT9, IGSF8, KLHL13, APLP1, B9D1, DECR2, DCUN1D5, RPS10, ADAT2, AGPAT3, TPRG1L, ARHGEF19, NSG1, KCTD11, ST6GAL2, DLG3, ALDOA, TMEFF1, LRFN2, KHDRBS3, ATP5MF-PTCD1, CCBE1, DRP2, LSM14B, INPP5J, FSTL5, PDK2, TSPAN2, UQCR11, ANKHD1, BLOC1S1, ZNF280B, POLR3H, POLR2B, DGKD, SDHB, JOSD2, MPC2, DRD1, NANOS1, TVP23A, SCML4, TMEM143, POLR2F, IFT22, ATP6V1F, GABARAPL1, SUSD4, PRAMEF8, AP1AR, FGF11, PLS1, ZCRB1, QTGAL, SCLY, EME2, PLPPR2, BRI3BP, UCHL5, PLD3, SGCZ, ST3GAL2, GPR34, SP9, CDK5, ZBTB9, SALL3, PUM2, HFE, ATP5MK, NT5DC3, CYB5A, TXNDC17, PCDHGB2, KCP, ZNF878, ISY1-RAB43, MAPK14, NOP10, CBLN1, RPL26, PC, AP2A2, SPOP, TMEM229A, GTF2H2, SSH3, CPSF4, DISP3, RABAC1, ISLR2, ADRA1B, CD302, NSMCE3, IDH3B, PLIN4, EFNA3, FICD, C1orf74, PTPRS, PTCD2, RAB43, ABHD17A, KLF5, RNF166, ZC2HC1A, POLR2M, PCYT2, MEF2A, PRELID3A, FHIP1A, SNAPC2, PACRG, THEM4, LAMP5, NTM, PAK6, AOX1, ACO2, SLC25A16, CRMP1, NUDT3, ACTR8, CEP170, PTGES3L, SDHAF3, DDN, AQP11, SNAP47, UNC5C, VPS28, BTBD17, SOX11, SHH, CYP4F8, ZC3H12B, HTR2C, MRPL52, ZNF442, NEUROD1, SERF1A, PRIM1, PDPN, IFT20, AKR1A1, FLRT3, LDAF1, CLN8, SYNDIG1L, BEAN1, ZDHHC4, NDUFB7, SMN1, RDM1, LYSET, KCTD17, DAB1, TRIM39, EXTL1, PPP3CB, KPTN, DPYSL4, SDR42E1, TSEN34, TMEM222, PCP4, KCNA6, SNX15, SYTL5, RBM45, IER3, ARHGAP15, FHIP2B, TIPIN, SPATA2L, JPH3, HEMK2, NWD2, OPRK1, SNX2, DUSP14, POLR1H, APBB1, SLC5A7, SYNGAP1, BRD2, GOT2, HRAS, DEPDC5, SEZ6L2, RFX1, SLC24A3, DCX, PPP1R11, CTBP1, FAM53A, GATC, PRR7, MRPL45, NDUFC2, VSTM2L, FAM110B, TSPAN3, ABHD8, HMGCS1, CORO2A, TRIM66, HYPK, NOMO2, ENTREP3, PRELID3B, ARHGEF3, FCGR2B, GCNT4, SYT2, PLA2G4E, PLRG1, FUZ, FKBP3, ZNF707, UQCC2, CLCN5, TMEM186, DCDC2, SLC35G2, MSI1, BTK, CLGN, NDUFV3, NME1, NDUFS2, CAPZA2, ABCB10, VIP, GNL3L, SYT10, TIMM29, DBNDD2, TRIM32, GTPBP8, WDR83OS, HTR6, CACNA1I, CYGB, SELENOM, EIF5A, SLC36A1, PTPA, THAP3, SYNGR3, FAM13C, BMP4, RGS10, CASD1, SDHA, ENTREP2, SCN2B, NPY5R, NEUROD6, WWC1, ACOT7, UBA2, CYP4F12, SRR, PSMD12, INSYN1, NOG, UQCRHL, NRIP3, GSTM3, GPI, SLC49A4, EPN1, KIRREL2, FECH, TSLIG3B, ADCK1, PIGQ, SCNM1, SLC35E4, SLC35F4, WDR24, PBX4, C6orf47, PPP2R2D, MINAR1, RYR2, HJURP, MCHR1, GTF2H5, SLC25A5, LYPD6B, CSNK1G2, CHMP1A, TEX30, MPV17L, CAPZB, EXOSC4, CUL7, STK39, APBA2, GRM7, ZNF560, ANKH, SMAP1, LIN9, SARDH, FGF9, RGS8, CTSV, KCNB2, KCTD4, RNF103, FXYD7, MSTO1, TMEM59, NPEPL1, ATP6V1A, ZMYM5, HDAC2, FKBP2, ZC3H14, CSMD2, BMP3, ELFN1, BDP1, TRAPPC5, PHOSPHO1, WIPF3, FAM219A, HRH3, VMAC, FBXO22, HSPA1A, SCUBE1, SH3GL3, LARGE1, PLA2G7, FSTL4, PCDHA2, NUDT4, TNNI1, TLNRD1, LSM7, KLHL17, CCK, BLOC1S5, ACY1, SLC25A4, COMMD1, CR1L, MRPL48, FBXO9, RND2, NCF1, ADAMTSL1, CAB39, ACBD5, ATP6V1D, DDX39B, PSTK, PAM16, PPFIA2, ATG12, PDSS1, TMEM44, NDUFC1, GNG12, CD200, DLGAP3, HSD11B1, DGKB, CCPG1, SNRPD3, KCNAB3, TBCA, GLIS2, KPNA1, PDF, NUDT19, TAF13, ZNF729, CCDC12, NDUFAF5, ATP5F1D, TSPAN7, TRPC5, FAP, KLHL1, TUBG1, HNRNPUL2, USP29, ANKRD13D, CKB, CHST2, HCN3, SWI5, DHDH, MCTS1, LRRC73, ATP5PB, JPT1, ATP6V0B, PSMA6, SIRAL2, ATP5PF, RTN4R, NECTIN4, PIR, DLG5, FUT8, LY6H, GAL3ST1, NUS1, VAMP8, DLAT, NFS1, RPL9, MICAL3, LRRC58, PUS10, STK25, MDP1, ACYP2, RANBP17, PHYH, NCBP1, ACOX1, MTX1, RDH14, EIF3M, SLC22A17, WASHC1, C11orf58, EIF3F, MAF, USP30, DLGAP2, C8orf82, PHOSPHO2, GPR88, FA2H, RIT2, RBBP9, NDUFB3, AREL1, YTHDC1, NTS, OSBPL1A, ASIC4, GABRA2, PRRT3, ZNF180, PRR3, OTUD6B, BSCL2, JMJD4, YEATS4, CORO6, PPP1CA, PPP4R4, MRI1, CSNK1E, ANKRD34B, ITIH3, SMIM12, MRPS18A, TRIM6-TRIM34, ABI1, NOL4, TUBB, SEMA3D, LURAP1, LSM14A, BRSK1, TTYH1, ASAH2, SFR1, GATAD1, CNP, FAM117B, RNF208, TCEAL6, FBXL18, ADGRA1, LHFPL4, LMO4, FAAP24, TOR2A, NHLRC1, KAT5, LGALSL, OTUB2, NDUFB9, SV2C, RAB4B, MARK1, ZSCAN2, IFNGR2, R3HDM2, TAF9, TMEM179, WIPI1, SMIM10L1, UBE2S, NOTUM, HUNK, TARS3, RAB28, SLC39A7, RELN, YWHAZ, R3HDM4, ZFPM1, MCEE, ZFAND2A, BRCA2, TMED3, MRPL4, C1orf174, GLMN, MAGEE1, SLC5A5, PPP1R14A, MAK, DPH5, PRMT8, WRAP53, POLD3, DPP6, LACTB2, AKR1E2, GDE1, CRK, RRS1, TMEFF2, NOCT, IGF1, ZNF18, NEDD8, ZCCHC7, TMEM134, PLPPR5, KIAA0408, PHKG2, PDE2A, EGLN2, NKAIN4, COASY, NDUFB5, PLCXD3, IL1RAPL2, KAZN, SCRT2, PCDHGB1, LRRC45, TCAF1, CDK16, ASB11, RNF112, SDHAF1, BAG1, TSPAN33, PPAN, GNG2, GPM6B, ZMIZ2, PLCH2, CA14, TEN1, GGNBP2, USP47, ORC6, TTLL11, GRIN2C, AP2A1, MAGED1, GAA, TXNDC5, MIB2, RET, DDX52, CDK11A, GATAD2B, TUBB3, RASGEF1C, MTTP, TRHR, BRMS1L, SRP19, TACR1, RRP12, LRPAP1, SLC6A15, NDUFA10, AP4S1, IL34, RASL10A, BDH1, CHRNB2, NAP1L5, RHBDL1, EIF4A1, SERP2, CPNE7, OXLD1, PRKRIP1, KIFC3, STK32B, CNTN6, ACOT13, WFS1, ARHGEF4, ZKSCAN3, GFRA1, BACC1, C1QTNF4, SLC9A5, CTSS, ARSB, TMED4, MUSK, PCDHGA4, SYNRG, PPA2, MTHFS, ICAM5, C16orf46, FRMPD1, FADS6, CYP46A1, PSTPIP2, UQCR10, RIC3, DNAJC28, TBC1D19, MIB1, SLC25A10, SLC30A4, TMEM65, SLC68A1, PRPSAP2, SNCA, CHMP3, GFRA2, ADAMTS2, EXOSC2, GNG10, GAL3ST3, LXN, ENPP1, CHMP7, ACKR5, TMF1, UBE2E3, KIF23, SHLD1, SMCO3, MYADML2, TMEM266, OPA3, SASS6, EID2, VEGFC, MB21D2, SLC35D3, ZFP2, MOB4, PTPRN2, GNL1, RUVBL1, MAGOHB, GALNT18, CISD1, WNT5A, PSMC1, DBX2, FBXW9, MBOAT7, ADCY8, TFPT, SMIM15, THRSP, KY, HPCA, CYP4F3, EPDR1, GPD1, MTMR6, TTC4, OPLAH, GPALPP1, PIK3R2, TIMM8B, RNF34, GABBR1, LINGO2, AGPAT4, MAP1LC3A, COQ2, TLCD1, CA7, GRAMD2A, GCSH, YWHAE, GFRA4, LRRC10B, ANKRD35, ZNF653, TAFA1, MOG, TBC1D30, FBXO6, CHST1, PABPN1, POLDIP2, WDR81, CNTN4, COMMD3-BMI1, YDJC, RNASEK, CEP20, CHCHD6, VAMP1, LRRC4C, LUZP2, MTERF3, MTPN, OLFML2B, FGF10, PTPN5, TRAPPC10, EPHA8, DLK1, IL33, POGLUT1, MACO1, AIMP1, ABHD12, HDAC4, EMB, COMMD8, FCHO2, UBA1, PITPNA, PDYN, TRNP1, CKMT1A, GPR180, IL18, BEGAIN, MMD2

Column: 41598_2020_69096_MOESM5_ESM.xlsx-Approach3-Human-Enriched_in_human_microvessels_v_whole_brain_AND_not_enriched_in_mouse_microvessels_v_whole_brain_Approach_3
Caption: microvessel datasets, which revealed 1,122 human-enriched and 1,278 mouse-enriched genes (Fig. 4A; Supplementary Table **S5**)  Supplementary Table S5
Genes (266): CCDC3, SLCO4A1, IQCK, FRMD3, PRAG1, RNASE1, ST6GAL1, EMD, SMAD9, TES, ZNF888, STK3, SINHCAF, CDC26, IGF2BP2, ZNF124, NEDD4, FAM89A, OTULIN, NOL11, DACH1, LEPR, FMO3, DUSP1, CEMIP2, PRDM1, LBH, FOXL2NB, SMOC2, LMCD1, PLEKHG1, RBM17, PARP12, MOB2, ADGRL2, PPARGC1B, FAM43A, ZFAND6, HLA-E, C1QTNF1, HEBP2, DISP1, MYL12A, NLRP1, ETF1, SLCO1A2, PAPSS2, FAM111A, RUNDC3B, COX7A1, N4BP3, TAPBPL, MT2A, INKA1, WNT4, PTMA, FGD6, DUSP11, TPM4, AGFG1, PPP3CC, PLP2, MMP25, INTS15, STAT5B, PIGBOS1, LPAR6, TMEM185A, FSTL1, SLFN11, PTGDR2, HAX1, LTBP2, B3GNT2, CCDC68, METTL18, JAG2, FOSL2, DEF6, PGR, WEE1, TSPAN4, SP110, SRGN, FOXL1, SELENON, RNF152, METTL17, SYDE1, EFCC1, GIMAP7, SLC4A11, EPS8, CCN2, PODN, ADH1B, CAV2, ARFGEF2, CWC22, ECSCR, IFITM1, DNAJC1, TMSB10, CLEC4E, IFI44L, PIK3R3, MLKL, RARS2, NHEJ1, APOL3, ETS2, TRIM4, CNOT8, SLC39A13, TAMALIN, RASIP1, BTNL9, THSD4, ACSL5, ARHGAP6, RPS11, ZMYND19, NECTIN2, DNASE1L1, HERPUD1, HBEGF, SLC5A3, IL4R, MYC, SMCO4, LAYN, ZC3HAV1L, KLF10, BTG2, ISM1, GPR85, CARD10, LRCH1, NTN4, WHR1, SLFN12, SLC19A1, CNOT11, C2CD2, COPS5, SLC1A1, PPP2R5A, ST6GALNAC1, RHOB, FASTKD4, CDYL2, PUSL1, RPGR, A4GALT, A2M, NT5DC2, ZNF217, CD109, IFI27, TM4SF18, ATOSB, AHR, HAPLN3, MMRN1, RWDD2B, ST3GAL1, OMD, NAGS, LAMA3, C2CD4C, MX1, RELL1, ACVR1, PRX, DUSP23, CALD1, CXCL1, SSNA1, CFB, GNS, SMIM3, ST6GALNAC3, ZNF345, TMCC3, SLCO2A1, ITGA5, FRZB, EMP2, H2AC20, TBC1D23, GGT5, TACC1, LOXL2, GIMAP4, LRRC32, GPX7, CFLAR, CARD6, ANGPT2, FGR, KCNS3, BLMH, TARP, SNED1, IL33R, ENDOG, TGIF2, IPMK, OR3A1, WTIP, GEM, LRRC57, FHL5, MCMBP, GBP1, SLC6A12, SHC2, PTGR1, VWA2, PLOD1, SQOR, GDPD5, WBP1L, CALHM5, ZNF613, FOXN3, ELK4, MANSC1, TRPC3, TOR1AIP1, HHEX, ARHGAP18, BIRC3, PDCD4, SGPP2, BST2, ZFP1, HYAL2, SAMM50, CHSY1, SELENOS, IL18R1, PDE6D, NFIL3, RBM20, UFD1, RBMS3, CBX2, PTEN, SCUBE2, ISYNA1, LMNA, CPD, GMFG, MGST2, SEMA3F, CXorf38, APOL1, NRP2, DSP, LPL, PMAIP1, CD320, FOSB, ELOVL7, ATOH8

Column: 41598_2020_69096_MOESM5_ESM.xlsx-Approach3-Mouse-Unnamed_1
Caption: microvessel datasets, which revealed 1,122 human-enriched and 1,278 mouse-enriched genes (Fig. 4A; Supplementary Table **S5**)  Supplementary Table S5
Genes (719): ICAM1, EXOC3L1, QKI, PCOLCE, ITIH2, GBP5, CLIC4, NME2, QSOX1, OASL, GBP6, HBA1, ADAMTS9, SPP1, FGFR1, CTTNBP2NL, CCDC141, PGGT1B, PTN, HCAR1, RGS12, MAP3K1, ATP7A, GIPC3, CLU, FMO2, LDLRAD3, CCNYL1, TGFB2, EPHB4, ATP5MF, PON2, EPHX3, TBX18, GOLIM4, SP1, IL10RB, FCGRT, RIPK1, ATP13A5, P2RY1, LY96, SLC44A2, THSD1, CYP1B1, LRP8, LEPROT, SMAGP, EPHA2, LNX2, PARD3, SNAP23, KANK3, FBLN5, SLC16A4, KIF13A, RHBDF1, FES, RBPMS, MFGE8, LAMA5, SGMS2, PSMB9, ITPKB, ABCC4, SLC16A9, KLF3, LARS2, SOD1, DNAH6, HSPB1, RPL17, SLC6A11, F2R, SFT2D2, ARHGAP12, BMP7, CASQ2, FYCO1, SLC16A12, RPS18, AKAP12, KLC4, AK3, ABHD2, SLC35F2, WWC2, PIEZO1, HMGN1, KLHL6, REEP3, NTN1, TEC, VTN, CRIP1, NFKB1, VCAM1, VIM, NXPE4, RPL12, PLTP, PGF, ADGRE5, LAMP1, LAMA1, MLC1, HEATR5A, ID1, MCF2L, MYOCD, NBEAL1, CAPN2, CASP6, SELENOP, SNAI2, IGSF1, PAQR5, ZIC4, LYN, KL, ACE2, LTBP4, CERS2, GSTM5, PDCL3, RIGI, MAP2K3, PRKD3, SP140, IRGM, AGRN, TMEM184B, SEMA7A, NUPR1, ART3, RPL27A, EXTL3, F13A1, SLCO1C1, FURIN, SRI, USHBP1, UCP2, WBP1, MYLK, TMEM140, ST8SIA4, TRIM5, GLUL, BMP5, SORBS3, MIER1, FRMD4B, MPRIP, ANPEP, SMAD7, IGF2, GCH1, SWAP70, CPT1A, RNASET2, MYO6, GKAP1, TNFRSF1A, GJB2, ADAP2, SH2B3, RPS17, SIPA1, HNRNPA2B1, SHROOM1, AFF1, SLC40A1, ADAMTS16, LAMB1, PROM1, CTNND1, ATP11C, PIK3C2A, RAI14, NCF2, OSBPL9, P2RY14, RPS2, WLS, ROCK1, MAP3K3, CP, CD248, CPED1, TCN2, IRAK3, IFI35, PSME1, MYL12B, IGFBP3, RHOA, HLA-G, IL17RD, NUCB1, MRC1, SLC31A1, UNC45B, XDH, LY6E, IRAG1, EHD4, RPS26, PNPLA2, RAD54B, CERT1, UBE2L6, ST3GAL4, MGST1, ATP6V0E1, COL1A1, SLC13A4, VSTM4, C16orf54, ST3GAL6, APOD, ACADL, CASP8, PICALM, IQGAP1, EPS8L2, ANGPTL4, CCND3, RHOJ, JAG1, AOC3, TAX1BP3, FRK, DDAH2, VCL, LIPA, SERPINB9, RPS9, PGM5, RAB29, CPNE3, TAF1A, ARHGEF5, COX4I2, GABARAP, GRN, SLC1A3, HBB, NDRG2, CRACR2B, ALOX12, ECD, KLF7, SEMA4C, IL6ST, ANXA1, CTNNA1, RPS3, NID2, SASH1, NDRG1, TFRC, ARHGAP31, VWA5A, SERPINE2, ERAP1, STARD13, ZIC3, TMEM258, GCNT2, SRMS, COL4A4, VAMP5, SH3BGRL3, OR51E1, DOCK1, RAPGEF3, SELENOF, ESYT1, PLEKHH2, TXN, ZNF768, ASPN, TUBA1B, ACACB, LRRK1, NOTCH4, CEACAM1, DDB1, H3-3A, FMNL3, IRF6, CENPB, RIN2, EPB41L2, COL15A1, SLC39A8, ACER2, NBL1, PDE5A, PLA1A, TCEAL9, ADAMTS1, TMEM109, SLC22A8, RBFA, GSTM2, GNAI2, ZNF516, PRXL2A, GUSB, ITM2B, LGALS9B, AIM2, CPNE8, PARVB, SPECC1L, CTDSP2, IL2RG, LAMA4, CD151, RNASE4, CALU, CRYBG3, NDNF, OCLN, SLC6A6, BLOC1S4, OTOGL, ALAS2, B4GALT4, MDC1, TMEM45A, RPL31, TRIM47, RPL32, STAB1, SHC1, CPE, ALDH1A2, DNAJC3, MXRA8, EPHX1, SOD3, PSMB8, MYL6, RHBDF2, RFLNB, HIC1, PDE3A, NOS2, HLA-A, C4B, CSPG4, GARRE1, CD274, C1orf54, TTC5, TGFBR3, FILIP1L, LIMD1, HELZ2, THAP1, RPL30, HIP1, EDN3, DAB2, COL5A3, CRTAP, MNS1, MAGIX, WFDC1, INMT, MYOF, RPL37A, SAV1, BCL2L1, MYOM1, MYO10, SIRT1, NIBAN1, KCNMB1, SLC38A3, DDIT3, IRF1, SMPDL3A, CCM2L, TAPBP, CSF2RB, TMEM161A, RAP1B, SCARF1, C1QC, KCNJ8, KRCC1, CASKIN2, IRAK1, S100A16, MYLIP, RCSD1, RPS7, TANC1, KIF1C, MAP3K8, MPZL1, GIMAP1, MEGF6, RAB11FIP1, TSC22D3, TMEM204, CDKN1A, IFIH1, H3-3B, MYO1H, WNT5B, PGLYRP1, F5, GPER1, IGF1R, C1orf115, ENPEP, MAX, IKBKB, SH3GLB1, RHPN2, ABCA1, SH3TC2, MVP, EMILIN1, MED12, SYNPO2, MCC, DENND3, GINM1, RPS6, ECE1, EOGT, PADI2, CST3, ARHGAP27, DDX3X, CAST, STRA6, MSRB3, RPL11, SLC6A20, PLEKHG2, B4GALT1, UBA7, MCAM, GPN2, NDUFA3, MMP28, RPL14, SNX17, DXO, TIRAP, PTBP3, PROS1, BCHE, IFNAR1, FOXD1, SVEP1, ELF1, EEF1A1, JAM2, RPL28, ATP5MC3, VSIG2, EVA1B, SERTAD2, MAP3K6, POC1B, SYF2, MACF1, ARL2BP, SH3TC1, TMEM252, RCN3, PHACTR4, RPL13A, TJP1, ZIC5, RPL39, TATDN3, HDAC7, RHOC, CA5A, IRF7, MYO1C, ALAS1, VWA1, MYZAP, NKD2, ANO1, GPR137B, MOB1A, TXNRD3, RPL23, IFI16, NFKBIA, FAT4, GLTP, SRGAP2, SPCS1, PTGDS, RASGRP3, GPR20, CCDC71L, ANKRD13A, DES, RPS24, SH3BP4, COL28A1, YAP1, MINDY1, NDUFA7, FXYD5, COL4A1, RPS15, RTP4, MYH11, ANXA2, NMI, LMOD1, PKD2, PDLIM5, KLF2, ATP1A2, FAM107A, MRC2, TP53INP1, IFITM2, MICB, PREX2, AXIN2, CDK6, ACTB, AURKAIP1, ITPRID2, C16orf89, CDC42EP4, GRB10, MAP4K2, TSPO, FLII, CNOT12, TOR1AIP2, FAM217A, UBXN1, PTPN12, CNBP, CALHM2, ATP2A3, CLIP1, BAZ1A, ANXA5, PHRF1, BTBD7, TBX1, NFATC3, ENTPD1, PTGIS, YBX3, RPS23, RBMS1, RGS3, KCTD10, PTGFR, ELOVL5, DYNLL1, H2BC11, SLC46A3, TMEM123, BMPR2, OAS1, GBP7, FMO1, BNIP2, RDX, NHSL1, SYNM, CMTM8, SPOCK2, PSMD13, GAB1, MGP, KCNA5, TMTC2, TCF23, RPS29, CCR9, INPP5K, PDGFB, PCDHGA6, AS3MT, STAP2, LAMA2, LAMB2, CTNNB1, COL18A1, SNRK, DEGS2, ACTN4, ATF5, TOB2, EIF3G, DDR2, RPL24, RPL37, APOE, PTPRM, BMX, TMC7, PLEKHG3, SEMA3C, ANTXR2, KITLG, COL5A2, SERPINB6, CCDC102A, RPS8, TMBIM6, SEC61A1, ALDH2, PARP4, WWTR1, S1PR1, SPTBN1, IGSF5, LY75, EGFLAM, AGT, CLN5, APOBEC3B, PHKA1, HMGCS2, TCF3, CXCL12, FKBP9, RHOBTB1, FAM114A1, DDC, MDK, RSAD2, LIMA1, INPP4B, NECAP2, ARAP3, RPL7, SMTN, FBLN1, CRISPLD1, C1S, TREX1, XIRP1, HIPK1, SPARCL1, FERMT2, S100A6, FAM89B, TRIM16, NFE2L2, TRIM65, SOS2, PDE4C, HBA2, RRAS, AKAP13, TEAD4, AMOTL2, FLNA, PXK, ECM2, SERINC3, IFIT3, MUSTN1, ACKR3, TMPO, ANGPTL2, PLIN2, AFAP1L2, RNF213, RAB5C, FAS, RPS5, LUM, COL13A1, GPRC5C, PLCG1, ZC3HAV1, SORBS1, CD81, ADGRG1, CA4, POLK, PRKD2, FMO5, ABCA9, RAB8A, TRIM25, VARS2, CD300A, FGL2, SPATA6, WASF2, RPS27A, CD300LG, GATM, PAN3, CTSC, GNAI3, MRPL9, PHACTR2, CHMP2A, FUS, ATL3, ST6GALNAC2, TRIM6

Column: 41598_2020_69096_MOESM5_ESM.xlsx-SLCs-Human_Gene
Caption: microvessel datasets, which revealed 1,122 human-enriched and 1,278 mouse-enriched genes (Fig. 4A; Supplementary Table **S5**)  Supplementary Table S5
Genes (328): SLC25A17, SLC3A2, SLC44A3, SLC22A5, SLC25A28, SLC17A7, SLC38A1, SLC38A8, SLC25A47, SLC7A14, UCP2, SLC50A1, SLC35A1, SLC45A3, SLC22A15, SLCO1A2, NPC1, SLC24A2, SLC25A4, SLC17A5, SLC35B2, SLC27A4, SLC16A8, SLC30A5, SLC35H1, SLC5A1, SLC25A27, SLC27A5, SLC1A2, SLC2A6, SLC1A5, SLC36A2, SLC38A3, SLC7A10, SLC3A1, SLC26A8, SLC35F6, SLC1A1, SLC25A29, SLC22A8, SLC20A1, SLC30A3, SLC15A4, SLC9A9, SLC35E3, SLC43A1, SLC35A4, SLC5A4, SLC6A3, SLC44A2, SLC35F2, XPR1, SLC27A2, SLC2A2, SLC35E1, SLC52A3, SLC33A1, SLC31A1, SLC16A11, SLC16A6, SLC29A1, SLC7A4, SLC25A23, SLC38A9, SLC16A9, SLC9A1, SLC16A3, SLC30A6, SLC39A8, SLC6A7, SLC25A11, SLC16A4, SLC25A33, SLC7A5, SLC25A25, SLC4A2, SLC20A2, SLC16A10, SLC39A14, SLC35B4, SLC66A3, SLC24A1, SLC16A1, SLC37A4, UCP1, SLC1A7, SLC2A13, SLC44A5, SLC25A12, SLC35G1, SLC5A5, SLC25A39, SLC19A3, SLC25A38, SLC35D2, SLC11A2, SLC25A43, SLC16A5, SLC30A10, SLC6A13, SLC25A46, SLC45A4, SLC6A11, SLC2A1, SLC18A2, SLC9B2, SLC14A1, SLC45A1, SLC35C1, SLC16A14, SLC7A7, SLC8A2, SLC25A18, MTCH1, SLC22A7, SLC8A1, SLC25A26, SLC25A1, SLC25A22, SLC38A2, SLC25A40, SLC44A1, SLC12A8, SLC7A1, LETM1, SLC7A11, SLC22A13, SLC25A20, SLC29A4, SLC16A13, SLC1A6, SLC39A7, SLC7A6, NIPA2, SLC2A3, SLC35A5, SLC25A13, SLC6A8, SLC38A11, SLCO4A1, SLCO2B1, SLC35E2B, SLC39A6, SLC2A5, SLC19A2, SLCO2A1, SLC39A13, SLC32A1, SLC39A10, SLC25A21, MPC2, SLC9A7, SLC4A10, SLC22A23, SLC66A1, SLC66A2, SLCO4C1, SLC25A3, SLC22A4, SLC1A4, NIPA1, SLC11A1, SLC19A1, SLC38A10, SLC15A3, SLC18B1, SLC9A6, SLC16A12, SLC6A2, SLC4A3, SFXN5, SLC9A4, SLC10A7, SLC25A36, ANKH, SLC25A35, SLC35B1, SLC38A7, SLC38A6, SLC24A4, SLC5A6, SFXN1, SLC12A6, SLC26A6, SLC6A17, SLC30A4, SLC5A11, SLC27A3, SLC46A1, SLC25A42, SLC13A4, SLC25A44, SLC12A7, SFXN2, SLC17A6, SLC35E4, SLC25A51, SLC25A30, RHCG, LETM2, SLC23A2, SLC49A3, SLC37A3, SLC25A37, SLC43A3, SLC17A9, SLCO3A1, SLC35B3, SLCO1C1, SLC26A11, SLC28A2, SLC7A3, SLC5A7, SLC22A16, SLC6A12, SLC25A53, SLC39A12, SLC47A1, SLC48A1, SLC1A3, SLC35D1, SLC25A10, SLC30A1, SLC37A1, SLC15A2, SLC49A4, SLC18A3, SLC47A2, SLC35F4, SLC22A6, SLC39A2, SLC39A11, MPDU1, SLC39A3, SLC4A5, SLC22A17, SLC6A1, SLC12A5, SLC6A9, LETMD1, SLC16A7, SLC9A2, SLC36A1, SLC2A8, SLC17A8, MTCH2, SLC2A12, MPC1, SFXN3, SLC4A11, SLC35F1, SLC12A4, SLC31A2, SLC8A3, SLC67A1, SLC43A2, SLC4A1, SLC35G2, SLC10A4, SLC6A20, SLC25A24, SLC2A9, SLC25A32, SLC13A3, SLC38A5, SLC2A10, SLC12A2, RHAG, SLC10A3, SLC35A2, SLC25A19, SLC35D3, SLC41A2, SLC28A3, SLCO5A1, SLC41A1, SLCO1B1, SLC7A2, SLC35A3, SLC35F5, SLC25A48, SLC13A5, SLC25A34, SLC36A4, SLC26A4, SLC41A3, SLC9A8, SLC34A1, SLC24A3, CTNS, SLC12A9, SLC37A2, FLVCR1, SLC52A2, SLC4A7, NPC1L1, SLC30A7, SLC4A4, SLC25A45, SLC25A14, SLC35F3, SLC16A2, SLC25A5, SLC7A8, SLC40A1, SLC39A9, SLC27A1, SLC25A15, SLC22A3, UCP3, SLC39A1, SLC5A3, SLC8B1, SLC4A9, SLC29A2, SLC6A6, SLC30A9, SLC4A8, SLC29A3, SFXN4, FLVCR2, SLC25A16, SLC26A5, SLC26A2, SLC6A15, SLC2A4, SLC46A3, SLC9A5

Column: 41598_2020_69096_MOESM5_ESM.xlsx-ABCs-Human_Gene
Caption: microvessel datasets, which revealed 1,122 human-enriched and 1,278 mouse-enriched genes (Fig. 4A; Supplementary Table **S5**)  Supplementary Table S5
Genes (42): ABCA3, ABCC5, ABCB4, ABCD4, ABCF3, ABCD2, ABCB10, TAP1, ABCB7, ABCC4, ABCC3, ABCF1, ABCA6, ABCC12, TAP2, ABCA1, ABCB6, ABCG4, ABCG1, ABCA8, ABCC8, ABCF2, ABCA2, ABCB8, ABCD1, ABCC6, ABCA12, ABCC9, ABCG2, ABCD3, ABCB9, ABCE1, ABCC1, ABCC10, ABCB5, ABCA7, ABCA9, CFTR, ABCA13, ABCB1, ABCA5, ABCA4
